Source: Rummagene, which extracts columns of genes from supplementary tables. Genes are given as human symbols even where the study used another organism, and not in the table's order.

Genes (7): BRAF ERBB2 MAP2K7 KRAS EGFR KIT MET
Column: main.nxml--Off-Target_Mechanisms
Caption: ensues—the mechanisms of which are still unclear with both on-target and off-target mechanisms reported (**Table 1**)  Various Resistance Mechanisms (On-Target and Off-Target Mechanisms) in ROS1-Rearranged NSCLCEGFRHER2KITKRASBRAFMEKMET

Paper: PMC8889240
